Source: Rummagene, which extracts columns of genes from supplementary tables. Genes are given as human symbols even where the study used another organism, and not in the table's order.

Genes (29): HK1 ANXA2 VAPA HMGB1 AP2B1 ATP6V1E1 RPL9 RIF1 TMED5 SLC3A2 ABCD3 HNRNPU ALYREF DHRS2 DNAJC10 KIF11 ATP6V0D1 KRAS EMC7 CNP TMCO1 LYPLAL1 MFN1 COQ3 RPS10 HMGCL DDX3X SCCPDH TOP2A
Column: oncotarget-06-3947.pdf-2-Unnamed_1

Genes (26): GLRX5 ENDOG COX5B NDUFA11 GTF2H2 NTPCR MRPS16 COQ8A MTO1 COQ9 MRPS11 NDUFB7 COQ5 TSPO DDX28 NDUFA2 GPX1 GNL2 SMC1A TRAPPC12 NDUFA12 UQCRQ ERAL1 SARM1 LGALS3BP PGRMC2
Column: oncotarget-06-3947.pdf-3-Gene_Names

Genes (13): GTPBP10 SDHAF2 GCAT MAOA GRHPR RPL38 NDUFAF1 BCKDHB COA6 FUNDC1 MRPL55 ALDH4A1 DUT
Column: oncotarget-06-3947.pdf-5-Gene_Names

Genes (6): NDUFA12 COX5B NDUFA2 UQCRQ NDUFA11 NDUFB7
Column: oncotarget-06-3947.pdf-8-NDUFAF1

Paper: PMC4414165
